Paper: PMC13783827
Source: Rummagene, which extracts columns of genes from supplementary tables. Genes are given as human symbols even where the study used another organism, and not in the table's order.

Column: 12967_2026_8865_MOESM8_ESM.xls-Sheet2-Lactylation_related_genes_from_previous_research
Genes (368): AARS1, AARS2, ACAA2, ACAT2, ACIN1, ADAR, ADH4, ADNP, AHNAK, AKR1C4, ALB, ALDH1A1, ALDH1B1, ALDH2, ALDOA, ALDOB, ALYREF, ANXA1, ANXA6, ARGLU1, ARID1A, ARID3A, ARID3B, ARPP19, ATP5F1B, BCLAF1, BOLA2, BRD4, BTF3, BZW1, BZW2, C19orf53, CA2, CACYBP, CALD1, CALM1, CALML5, CALR, CBR1, CBR3, CBX3, CBX5, CCNA2, CCT5, CD2BP2, CDC5L, CDV3, CDYL, CEBPZ, CFDP1, CFL1, CHD4, CHERP, CNN2, CNN3, COPS4, CPS1, CRABP2, CREBBP, CSRP1, CSRP2, CWC15, DCXR, DDX17, DDX18, DDX21, DDX39A, DDX39B, DDX3X, DDX41, DDX42, DDX46, DDX5, DECR1, DFFA, DHRS2, DHRS7, DHX16, DHX9, EAF1, ECHDC1, EDF1, EEF1A1, EEF1G, EEF2, EHMT2, EIF3D, EIF3J, EIF4G1, EIF4G2, EIF4H, EMG1, ENO1, ENSA, EP300, FABP1, FABP5, FAM50A, FKBP3, FLYWCH2, FUBP1, G6PD, GAPDH, GATAD2A, GATAD2B, GFAP, GIGYF2, GLUD1, GPC3, GSTA1, GSTO1, GSTP1, GTF2F1, GTF2I, H1-2, H1-3, H1-5, H2AJ, H2AX, H2AZ1, H2AZ2, H2BC12, H2BC13, H2BC14, H2BC15, H2BC17, H2BC18, H2BC21, H2BC26, H2BC3, H2BC5, H2BC9, H3-3A, H3C1, H3C15, H4C1, HCFC1, HDGF, HDGFL2, HDHD3, HEXIM1, HLTF, HMGA1, HMGB1, HMGN1, HMGN2, HMGN3, HMGN4, HNRNPA1, HNRNPC, HNRNPD, HNRNPF, HNRNPH1, HNRNPK, HNRNPL, HNRNPM, HNRNPU, HSDL2, HSP90AA1, HSP90AB1, HSPA1A, HSPD1, HSPE1, IARS2, IDH2, IFI16, IK, IKZF1, ILF2, ILF3, IRF2BP2, JMJD1C, JPT1, JPT2, KAT2A, KAT5, KAT7, KAT8, KHDRBS1, KHSRP, KIF2C, KRT1, KRT10, KRT18, LAP3, LASP1, LCP1, LDHA, LDHB, LEMD3, LGALS1, LRPPRC, LSP1, LYZ, MAGOH, MAGOHB, MAP2K4, MAPRE1, MBD2, MBP, MDC1, MKI67, MNDA, MPC1, MPHOSPH6, MSN, MTA1, MTA2, MYH13, MYH9, NCDN, NEFL, NHLRC2, NOC3L, NOLC1, NONO, NOP2, NPM1, NR4A3, NSUN2, NUCKS1, NUCLEOLIN, NUDT21, NUDT5, NUP133, NUP50, PABPC1, PABPN1, PAK2, PARP1, PCBP1, PCBP2, PCMT1, PCNP, PCSK9, PDAP1, PDLIM1, PES1, PFKFB3, PFKM, PFKP, PFN1, PGK1, PHC3, PHF6, PIK3AP1, PKM, POLDIP3, PPIA, PPIL4, PPM1G, PPP1CB, PPP1CC, PPP1R2B, PRAM1, PRCC, PRDX1, PRDX6, PRKDC, PRPF6, PSMA7, PSMC1, PSME3IP1, PTBP1, PTMA, RACGAP1, RALYL, RAN, RANBP2, RB1, RBM10, RBM14, RBM17, RBM25, RBM39, RBMX, RCC2, RECQL, RFC1, RFC4, RIMS1, RPA1, RPL13, RPL14, RPL22, RPL24, RPL29, RPL5, RPS11, RPS23, RPS27A, RRP1B, RSL1D1, S100A11, S100A2, S100A4, S100A6, SAFB, SARNP, SATB1, SCFD1, SET, SF3A1, SF3B1, SFN, SFPQ, SH3GL1, SLC16A7, SLC2A1, SLC4A4, SMARCA4, SMARCA5, SMARCC1, SMARCC2, SMC3, SNRPA1, SOD1, SPR, SRP14, SRRM1, SRRM2, SSB, STMN1, SUB1, SUMO2, TCOF1, TERF2, THOC2, THRAP3, THUMPD1, TKT, TMA7, TMPO, TMSB4X, TOP2B, TP53, TPI1, TPM4, TPR, TRIM28, TRIR, TSSC4, TST, TXN, U2AF2, U2SURP, UBE2E1, UBE2M, UPF1, VARS1, VIM, WAS, WBP11, WDR33, WIZ, XPO5, XRCC4, XRCC6, YLPM1, ZC3H18, ZC3H4, ZMYM3, ZNF207, ZNF280C, ZNF706, ZNFX1, ZRANB2, ZYX

Column: 12967_2026_8865_MOESM10_ESM.docx-0-Knocked-out_Gene
Genes (6): CFL1, FUBP1, KHSRP, MBP, SLC2A1, SOD1
